Paper: PMC4238043
Source: Rummagene, which extracts columns of genes from supplementary tables. Genes are given as human symbols even where the study used another organism, and not in the table's order.

Column: v1.xml-Table_4-Gene
Genes (16): RGS17, RYR3, MACROD2, TENM3, SYT1, CDCA2, PDE4D, P2RY1, DOCK2, NLRP8, SOX6, GRM8, B3GNT7, FBLN2, FRAS1, CMBL
